Source: Rummagene, which extracts columns of genes from supplementary tables. Genes are given as human symbols even where the study used another organism, and not in the table's order.

Genes (7): CCL4 GAPDH IL10 IL1B ITGAM TGFB1 TNF
Column: v1.xml-Table_1-Gene

Paper: PMC4838517
